Source: Rummagene, which extracts columns of genes from supplementary tables. Genes are given as human symbols even where the study used another organism, and not in the table's order.

Genes (240): IL33, TJP1, GNG11, FRMD4A, KLF10, CCNC, CD93, LDB2, CCDC178, GLO1, RNF217, CXCL12, SPRY1, TACC1, PEG3, ABCA9, VCAM1, PDE8A, DOCK9, UST, PTPRB, OGN, FBLN2, FSTL1, FILIP1L, DDHD2, ARID5B, LHX6, MED23, PLPP3, ZNF230, SNX3, SELENOP, CHN1, RPL17, SGCE, TCIM, RTN4, CAV2, DCN, PMP22, KLHL4, CRBN, DDR2, ANGPT2, ENDOD1, CAVIN2, SPTBN1, DENND2A, NCOA1, PPP2R5A, NRP1, RNASE1, ACAP2, MYO6, ITPRID2, FCER1A, ENPP2, OCLN, CNRIP1, TSPAN6, FHL5, SRPX, PLPPR4, HOXA5, S100A16, SEMA3A, CCS, REV3L, PELI2, ECM2, TUSC3, VASH2, ITGAV, ZNF462, DCP1A, IGFBP7, CD34, TRAK1, MYLK, CCSER2, CDKN1B, ABCA6, ADAMTS1, CRTAP, FNTA, DUSP1, PDGFRB, NSL1, GASK1B, PTEN, PHACTR2, SRSF8, GLT8D2, TGFBR2, SYPL1, CDH5, TGFBR3, PTPN13, STXBP1, NGF, USP53, MANSC1, KAT6A, BCHE, JAM2, ITM2A, MGST2, CSGALNACT2, SBF2, CD248, PHYH, ADAMTS9, NR1D2, EMCN, BST1, NR4A3, S1PR1, PCOLCE, TSC22D1, HSPA2, SNAI2, KLHL7, CD44, ESAM, SASH1, BMERB1, CPXM1, TIMP3, LDHB, PLSCR4, ADK, RCAN1, ZNRF3, PDE5A, LRCH2, ADSS2, ZEB2, AKAP11, GJA4, MECOM, PLAC9, EBF1, WLS, TM4SF18, RASAL2, GEM, PPP2CB, SLC40A1, ZNF415, DCBLD2, UBE2E1, CCL15, PRKAR1A, ZCCHC14, ACOT2, OCIAD2, DNAJC25-GNG10, PDE1A, DPT, ARMCX1, ENPEP, SPARCL1, MATN2, BMP2, TRMT11, PCGF6, CYYR1, PSD3, SPAG16, TSHZ2, NTAN1, MRPL18, MPDZ, HLTF, PCDH18, TEK, CCN1, NCALD, NDN, TAF1L, OSR1, GOLGA7, ATF4, PCOLCE2, THAP1, RASL12, SLK, WDR35, RNF38, TMSB15B, FRMD3, PELI1, PCSK5, CDKN2AIP, CALCRL, RPL12, CLDN5, ATP2C1, DNAJC12, EIF1, VCL, COL15A1, MTUS1, EGR1, CMBL, LMBRD1, SOX18, CLDN1, EIF2A, CLEC3B, BNIP3L, ETV3, CEP68, CRABP2, ADD3, TMEM100, HOXA2, CDC50B, CPQ, DNAAF9, GNG2, TSC22D2, ZC2HC1A, MBIP, ABCA8, SKAP2, ACKR1, TCF4, BCLAF1, TMEM185A, ABCC9, ZFP36L2, FAM13A, NOS3, MTHFD2, KIF16B, MGST1, RAP2A, TBC1D9B
Column: pone.0040521.s005.xls-Sheet5_Acquired_resistance__Dow-sym
Caption: and DNA repair and down-regulated multicellular organismal development, inflammatory response and vasculogenesis among others (**Table S2**)  Sheet 1–8. Sheet 1–3. The top 1500 ranked list and GO entities of differentially expressed genes showed an overexpression of genes involved in mitosis, cell cycle checkpoint and DNA repair and down-regulated multicellular organismal development, inflammatory response and vasculogenesis among others. Sheet 4–7. High quality RNA was successfully extracted from the post-resistance tumour samples and analysed with the Illumina platform as described. The acquired resistance analysis revealed 241 overexpressed and 289 down-regulated genes in the post-resistance samples (Sheet 4 and 5). There were 23 significantly overexpressed and 65 down-regulated GO-terms (Sheet 6 and 7, p<0.05). Sheet 8. Acquired resistance and tumour profile. Common gene list.(XLS)  Click here for additional data file

Genes (184): TCIRG1, ZC3H3, TSPAN31, STAT1, RTN2, ADAR, FANCD2, FKBP2, CACFD1, ST3GAL6, GGA3, ATP2A1, GFPT2, SND1, WARS1, MYLK2, PLLP, TMEM63B, PIK3C2B, ARHGEF4, TENT5C, AARS1, ARPP21, SLC39A7, HSD3B1, MYOM2, GALNT9, RNF31, HLA-G, KCTD2, NTMT1, FARS2, MYO19, ANKS3, RRM2B, GNG4, PCDHB16, GMIP, FLRT3, SHISAL1, POLA2, TLE6, COL10A1, SCRIB, SUMF2, FOXA2, ZC2HC1C, FASTKD4, CD38, PSMG3, EPHB6, CNOT12, ZSCAN31, ZGPAT, TTLL12, CAPN1, TOR4A, ACTR1A, COMTD1, HJV, BTN3A3, SLC24A3, SUMO3, BARX2, HNRNPUL2, PCSK1, TSPAN17, PHGDH, CSTF3, COMP, POLD1, TIMELESS, PRR15, TYMP, MX2, PPP1R14B, MST1R, TRAPPC3, TRIM69, EMC9, BIVM, RPS19BP1, NKD2, MANBAL, HFE, IRF7, TOP6BL, NT5C, KCNK1, MYO5B, AFF3, BTN3A1, CDK12, SDC1, COX20, JADE2, PRPF19, IL4I1, MAFA, RECQL5, PITX1, MIF, CAD, R3HCC1L, TFAP2A, MMP3, APCDD1L, SORCS2, RASSF7, MORC2, SYNPO2L, SLC7A2, TMED1, RCC2, KRT7, SOX4, TOMM40, EEF1A2, TEAD4, RBCK1, ASPM, PCNX3, IRAK1, ASCL2, LRRC20, ZNF2, SYT4, RBBP7, SNX33, LIME1, IQCC, PARP9, ITLN2, PRKCQ, MRTFA, DHX37, CLTB, SORBS2, PSMB8, ST3GAL1, TPD52, ITPKA, MOGS, IFI44, SRC, LRRC45, PDIA4, APH1A, HAGHL, CHEK2, LRRC73, CNOT4, UBE2Z, MAP6D1, IL20RB, GSDMD, SUCO, SLC38A10, SNF8, WDR97, PSTPIP2, CBLB, LARGE1, RNF214, GMPPB, AKT1S1, YIF1B, ANXA8L1, SACK1A, CD70, SEC11C, DEDD2, LRRC1, EDEM2, U2AF2, PARP10, RPS6KA4, PARP14, PARN, DAPL1, LIG3, PDLIM7, ZMYM3, PTPRU
Column: pone.0040521.s005.xls-Sheet4_Acquired_resistance__Up-sym

Genes (149): LHX6, COMP, CD93, FBLN2, SOX18, CEP68, TTLL12, EIF1, CDKN1B, NTMT1, CDKN2AIP, PDE5A, DPT, SOX4, CAV2, WLS, ABCA8, S1PR1, ARID5B, SRPX, FASTKD4, LRCH2, ACKR1, PDGFRB, PHYH, IRAK1, LDB2, TCF4, DUSP1, KRT7, PITX1, FRMD3, BMP2, FCER1A, GNG11, PDIA4, RCC2, PTPRB, SGCE, CLDN5, PCOLCE2, IL33, PLAC9, TMSB15B, ADAMTS1, SKAP2, TOP6BL, USP53, MATN2, FNTA, CMBL, FKBP2, KLF10, MPDZ, PDE1A, HOXA5, SYNPO2L, ARHGEF4, PMP22, NR1D2, ACAP2, PCSK5, TYMP, SNF8, PARP10, REV3L, NCALD, CYYR1, CAD, GJA4, NGF, PCGF6, RNASE1, PPP1R14B, KLHL4, JAM2, PRKAR1A, PLPPR4, MANSC1, CSTF3, NTAN1, PTPN13, ASPM, ZEB2, OSR1, HOXA2, TGFBR2, ABCC9, MTUS1, CXCL12, EBF1, FANCD2, SDC1, TMEM100, PCDH18, CNRIP1, SHISAL1, CCDC178, ADAMTS9, SPAG16, TM4SF18, AARS1, FHL5, TCIM, EMCN, CALCRL, SACK1A, ESAM, COL10A1, GNG2, EGR1, TIMELESS, TFAP2A, IGFBP7, PELI2, PRPF19, CAVIN2, ETV3, ZFP36L2, SND1, ATF4, LRRC1, TEAD4, MGST2, GLT8D2, TSHZ2, RASL12, CCN1, KIF16B, PARN, PSMG3, COL15A1, TEK, BMERB1, TACC1, HAGHL, TGFBR3, NKD2, GMPPB, TIMP3, LRRC20, PELI1, ENPP2, CDC50B, CLDN1, SLK, MBIP, NR4A3, BST1
Column: pone.0040521.s005.xls-Sheet8-Common_gene-list_acquired_resistance_and_tumour_profile

Genes (1478): LSAMP, TSPAN2, PER1, RRM2, TWIST1, TMED4, ATP5MC1, TSPAN1, ANKRD50, PCDHGA3, TIGAR, ARHGAP6, SKAP2, RESF1, SEPTIN9, ABCC9, KITLG, CCNE2, RPL26L1, ESD, ECT2, CYP2U1, MEOX1, NMNAT3, PDK4, ANTXR1, GNG7, ATP6V1A, SELL, GBP4, CCNO, DTYMK, NAV3, TTK, CENPF, FAM117A, ANXA2, ASB13, RNF145, LMNB2, RELN, GPM6A, SORCS1, ATAD2, SPINT1, AKIP1, MPPE1, RBBP9, C1orf115, SLITRK4, HMBS, FARP1, AATF, TAOK1, GNG2, AIMP2, IRAK1, TGFBR3, SEC23B, CAD, NCBP2, MAOB, NEK3, RNF150, DCTPP1, ZMPSTE24, NR4A3, WDR44, VTN, ITGA8, PTDSS2, TMEM74B, BTG2, DNAJC5, MEOX2, TGFBR2, P4HB, PDIA4, OSR1, DDX43, PGM5, RASSF9, CH25H, OAF, P4HA1, NCAPD3, ABTB2, PGK1, DPP3, PNPT1, SMDT1, PLEKHB1, MDM2, ALDH18A1, COL11A1, CXCL1, ABCA9, NUDC, H2AZ2, LRP8, AP2M1, NBR1, CCDC68, PODN, ST13, GALNT15, ZWILCH, CDH4, PTGS2, EIF1, SACK1H, NQO1, PTGES, MTUS1, SERPING1, UEVLD, UBE2C, DMAC2L, GAPDH, AP1G1, SLC6A16, JPH1, MASP1, RPE, TSHZ2, TP53INP2, COPZ1, SCAMP3, ADAMTS5, FSTL3, FXYD5, MAPK3, ZBTB41, GSTM5, BMP2, MBNL3, CKAP2, C6, REM1, CKS2, NID2, RNASE1, SGCB, PLEKHB2, NUP37, ATF4, CEP112, HOXA4, BDH2, HELQ, PCSK5, NACC2, DPY19L2, SRSF9, KLF10, MOB3B, ARHGAP24, LURAP1L, CALR, SH2B3, ING2, FBLN7, CRY2, TNNT3, COL10A1, ITGBL1, CLDN12, PRDX1, ST3GAL4, CYP39A1, CD83, MRPS34, ITGB4, FFAR2, SCCPDH, GLB1L, CCDC97, SETBP1, ADCY4, DBP, ZNF385D, MTDH, MARVELD3, PSMG3, BCHE, DEFB124, PRPF19, NIF3L1, ZNF704, MRPL3, SLC50A1, KRT7, SRPRB, NFKBID, TROAP, NTRK2, CD69, POPDC2, STIL, STT3A, PCF11, PWWP3B, GALNS, SLC24A4, CCN5, PTGFR, NUP107, CFD, NELL2, GIMAP6, P2RY14, FBXO22, ACVR2A, STARD9, SLIT3, IRAK3, KCTD4, PELI2, PATL1, RUNX1T1, LRRC1, AQP9, CPED1, TFPI2, RFC4, RHOBTB1, KIF18A, DCN, NCALD, JTB, PSMB3, PDGFRB, PLEKHA5, AARS1, UHMK1, SHANK3, RMI2, LRRC8C, PRPF40A, TMPO, TSPAN8, NTAN1, KLHL4, GOLT1A, YTHDC1, CCNY, TIE1, PRIM2, PHF2, DPM2, RAMP2, LRFN5, GALE, BCCIP, MCM2, IFT57, PAK6, RBKS, CTSV, TMOD3, RNASEH1, CD58, MTRFR, C2CD2, PACRG, L3HYPDH, SLC25A25, LRFN4, ZNF608, FICD, AVIL, SOCS2, CYB5R3, DYNLRB2, FAM149A, PRUNE2, CUX1, SFXN5, ARHGEF6, CDK7, COA7, BPNT2, NR3C1, EFS, ARHGEF3, HAUS8, UBL5, YEATS2, DTNB, GIMAP7, PZP, PRDM2, SLC35B1, SLC1A1, RIMOC1, SLC52A2, S100A9, CARD11, SACK1D, GINS2, SURF6, PGAM5, GTF2I, GOSR2, CNTLN, NRIP2, LDB2, KRT80, ABCB1, HOXA3, PSPH, FDX2, WDR19, CMBL, CXCL6, CDCA5, ZDHHC5, GMCL1, HLA-DOB, HSPA4L, CLASRP, DNAAF5, DDR1, SLC30A6, AUNIP, CPLX1, PIP4K2C, JUNB, REV3L, HMGCLL1, SOS1, NDNF, DNAJC14, TMEM70, MAP3K20, YME1L1, HOXA5, RAP1GAP2, RNF187, DTNA, ZFTA, PYCR1, DNAJC19, PPP1R14B, TAF9B, GDPD5, RGS22, RFC5, SRM, HPGD, STEAP4, SPRY4, NSUN3, IRX5, EPB41L2, RAB40B, ZNF202, CALHM2, GSR, FABP4, PLPP5, POLR3B, CD93, AGRN, CTTNBP2, CD40, EDN2, CBX5, ESAM, SORBS3, COPB2, PTPRM, SPDL1, CAPN5, IKBIP, ENO1, FANCI, BRI3BP, ACKR1, LOXL3, CDADC1, FAM110D, HLF, EBF3, SMG5, CGRRF1, ICMT, CBX7, RCC2, FBXO21, SVEP1, KCNA5, FBLN5, CCNL1, NICOL1, CLEC1A, ST6GALNAC6, RDH16, ECM2, SLC16A9, ANGPT1, SH3BGRL2, FKBP2, ADAMTS1, PUF60, SMARCA4, SRBD1, RAVER2, SSR1, MRPL47, DUSP1, PFN2, HECA, RAB10, PIGU, NRDC, PON2, IL1RAP, CDCA8, RITA1, ALG3, RPS27L, MRPL17, B3GAT3, ATRNL1, HNRNPAB, MPZL1, HHEX, SLC25A13, ZNF518B, RNASEH2A, RCN2, PLAC9, CAV1, PCOLCE2, IGFBP7, TCF19, UBFD1, SH2D3C, MCOLN3, SMC2, JADE1, PRPF4, SPARCL1, YPEL4, NUSAP1, FCER1A, LCA5, PIM3, SIPA1L1, SHE, MED20, MAGI3, KRT14, ENG, PARM1, MAPK11, NELFE, CKAP2L, NSUN5, CCN1, NSMCE1, TBL2, MCTP1, MCM3, PHYH, ALDH1A1, ALKBH7, GNG11, NUP54, GLRB, RASD1, ADORA3, GATA2, SNRK, DUSP7, PPP1R16B, RAB3IP, CENPO, YIF1A, CCDC178, FMO3, ENPP2, PSMD2, MSI2, CCDC85B, CYSLTR1, SEC61A1, ARL2BP, TTC21A, CIART, CLDN5, IL16, CLCN7, INKA2, KPNA1, TCIM, CTSF, TNFRSF14, CLC, TNF, ST6GALNAC3, RILPL2, KIF14, TNPO3, CRYBG3, PTPN14, ZBTB16, SLC33A2, PSMD1, SPRY2, AADAC, OGFOD1, STARD8, LSM12, SYNPO2, EPS8, GPX8, MFNG, CLDN1, SUN1, FOXO1, NR1D2, TSC22D3, SWI5, MMRN2, BBS4, AGTPBP1, USP53, TUBB, SLC35A2, PCDHGA10, PAFAH1B2, SLC9A7, SGCE, COL21A1, HDAC9, ME3, SLC35E3, MAFF, PTPN13, FRAT1, FZD7, GIMAP8, GUCY1A1, GLI3, ADIRF, FAM228A, EME1, COL15A1, PSMC3, RASIP1, EPN2, PSMB2, KIF4A, NOA1, CCDC110, RAI2, UFSP2, CSTF3, CCDC146, C1QTNF9, UBE2H, UNC5B, SKIDA1, CEP68, FBLN1, LIMS2, SREK1IP1, SLC39A11, PKM, BTG1, LMAN2, SYNE3, CYGB, INPP1, RDM1, SHROOM4, OIP5, PGRMC2, PGBD1, CCL13, TRMT1L, PDPN, TPRG1, SMC4, C5AR1, UHRF1, SELENOS, DDX41, PRDX5, MANSC1, RHEX, NHP2, SDSL, UBE2T, NKIRAS1, CYP26A1, BCAT1, MYRIP, CCDC167, RAPH1, EHHADH, PTGER3, TMEM101, EXOSC4, SPOCK2, ARHGAP10, TOP2A, CCL23, ETS1, MCM4, EMG1, MED10, DSC3, CCT5, GGH, B4GALT6, ISG20, CHAF1A, LAMB3, GCN1, LRRC8D, ELMO3, AGTR1, LPCAT3, ITGA7, MOB3C, FZD4, LSM5, PITX1, ADAM9, DCLK1, NUDT22, HDLBP, CXCL8, PELI1, RCAN2, KRT6A, NR3C2, RAD21, IGSF10, CCDC90B, KIF23, FOXN3, PRKCI, ELMO1, NFIB, HLX, RAMP3, NFKBIA, FANCD2, CALCRL, F5, RPP38, RPS6KA5, ACADL, ZNF641, GCOM1, ID3, MYOC, MICAL2, KCNJ8, CIB1, NAALADL1, SOX18, NINJ2, DGKE, PIK3R1, MLLT6, PDE2A, SERINC2, FIRRM, CCT3, TEAD2, NGF, CLN3, OTUB1, NDUFA8, NAALAD2, NDFIP2, KICS2, KIF11, FAM241A, CKS1B, ATXN3, MTARC2, EIF5, RNASE4, DOP1A, EIPR1, CDK5, ARMC7, FGD6, GALNT10, ACSL5, KLF11, TRNT1, RNF213, TMEM9, SOX7, EIF4E3, MSMO1, TEAD1, ETV3, APOLD1, CYREN, GOT2, WDR12, CD36, RFX2, RPN1, HMMR, KIF13B, KIF20B, PTGER4, RCE1, NPAS3, SRPK1, PCDHGA8, PLD1, RHNO1, NPR2, KIF2C, REEP3, ZKSCAN1, PEX13, SNF8, NUDT5, SLC25A12, GSTM3, NR2C2AP, S100A4, CTSG, EPHA4, ACE, SDC1, CENPK, ZFP36L2, HDC, PPP1R15A, NPEPPS, UCN, CREB5, DACH1, LAPTM4B, EBF2, PWP1, ANKRD29, FOSB, FOS, NR4A2, LFNG, SMOC2, MEF2C, SKIC2, IL3RA, FAR2, SLC9B1, TRIM2, ARFGEF2, FABP5, ERI2, TMEM220, EPM2A, CNOT11, FUT4, CDC123, BAMBI, POLR3A, RGS4, FMO1, CEP15, ANK3, SEMA6A, ARID5B, PER3, ING3, PLA2G4C, WNT11, TMED9, IL11RA, MRPL14, TEF, PDE4B, WDR4, TMED2, TPI1, ZZEF1, YPEL2, SIRT1, CYB5D1, HOXA2, FILIP1, NIN, MS4A1, FOXP1, METTL13, POU6F1, PTTG1IP, ZNF521, A2M, PLPPR4, HELLS, SPINT2, BOD1, SLK, PRSS16, UROS, PSMA4, ITGA3, S1PR1, ZEB2, MRPL13, HVCN1, NEGR1, DNAJC9, FILIP1L, DARS2, MTA3, JPT1, ST6GALNAC5, SLC4A11, EIF2S2, LRRC20, CDKN1B, E2F2, TMEM177, SDF2, HNMT, GTF2E1, RUVBL1, MRPL42, MICU3, PTBP2, GFRA1, XPO5, CFP, SELP, UCHL1, PARPBP, AOC3, NUP155, KANK3, GPIHBP1, CD109, GPC1, HBEGF, KLHL21, MISP, TXNDC17, DPYS, ACAP2, NFATC4, LPCAT1, GREM2, APCDD1, PNO1, GRIK2, ACTL6A, SLC25A19, PPARG, LRRC42, DNA2, PAM, TACC1, PTGER2, ATAD3A, CCDC85A, TMEM88, ARHGAP31, ADAM33, CXCL2, TRIM24, ECSCR, SH3D19, DHX29, TAPT1, KISS1R, HES6, EML3, ARHGEF15, SLC8B1, ABLIM3, NOSTRIN, TMEM140, PTS, FGF1, CSRNP3, DCLRE1A, TPSAB1, PRKCH, HSP90B1, FAM13C, ANKS1B, TIMELESS, CLHC1, SUMF2, ZNF792, CHEK1, CERK, ZNF662, SHISAL1, SNX19, MATK, MBOAT7, MITF, XPOT, PRRX1, TNPO1, SERTAD1, MBIP, PLCL2, LGALS2, SIGIRR, CX3CL1, KIF16B, SCAMP1, CEP55, KDM6B, CDH19, MTBP, ABCA8, NES, DNAJC3, PRDM6, PTRHD1, DIAPH2, TRIP13, EGR1, NOP53, PRKAR1A, RSPO3, TFAP2A, IDE, ECRG4, EXO1, GPR37, RHBDD1, COBLL1, SELE, ASF1B, FXYD1, DMRT3, HSD17B11, DPT, B4GALT4, CCNB1, PLCXD3, NUF2, LRRC59, MGST2, BMERB1, DPY30, SSR3, RNF125, DOCK5, CFAP298, SARM1, MAGED1, NTMT1, HYOU1, AHNAK, DNALI1, CDC7, SEMA3G, LHX6, UBAC2, COL6A2, TRIM26, RASGRP3, CRYL1, GJA4, BUB1, POP7, MYH11, ACSL3, AKT3, ZNF717, SYNPO2L, NDUFA7, POLDIP2, OXTR, PLPP3, PLXDC2, NUTF2, TMX2, CSRNP1, PRICKLE2, GPHN, TNS2, GDPD3, RAD54L, FLT3LG, NR4A1, HSPG2, TSPAN7, GARNL3, BANK1, ALOX15, DENND11, BAALC, CENPE, CNRIP1, ZNF436, PRDM1, BBS7, WWTR1, DAAM2, S100A8, FIBP, ICA1L, ANGPTL1, RASL12, SPRY1, DSC2, CYP46A1, IL33, MANF, CTPS1, COPS4, VAV2, ATP6V1D, TMEM106C, TOB2, STAM, BCL2L2, PTPRB, KIF15, GASK1B, DOK7, CPA3, SUCNR1, LSM4, CSRP2, COQ8A, MXD1, DENND2C, MAP7D3, TYMS, CMC2, RBPMS, EZH2, FLI1, HPS5, GZF1, TMEM41A, RGS2, ANK2, C9orf72, NAA25, ATP2A3, BST1, MTURN, NHSL3, STC1, SETD1B, SOX17, ADAMTS9, KIFC1, PDE1A, HDGF, INSYN2A, CFTR, STK31, CARD10, H3-3B, PAX6, MIEN1, TTC9C, SOS2, NDC1, CAV2, CLPTM1L, SIPA1L2, TRAPPC4, TUBB3, EMP1, SLC7A1, IFT38, CDC50B, ODAD2, TMCO1, KNTC1, TTLL12, HMGB1, LEPR, PDE5A, LAMB1, TLCD1, PIWIL4, GTPBP4, ADGRB2, PPM1H, FOXO3, NRXN3, GMNN, NUDT6, TXNDC16, TNFSF14, GPR183, CD79A, FIGN, GSN, ZNF93, ZMAT3, TAGAP, FANCF, DNM3, PECAM1, CEP170, CLEC14A, BLVRB, PIP4P2, MS4A3, TCEAL7, CENPN, FSCN1, MS4A2, EHBP1, CBS, FLYWCH1, CENPA, VGLL4, ANXA4, MOCOS, HSPA12B, IQSEC1, STAT5B, RGN, TLCD5, WWC1, NME1, SIL1, HAGHL, TRAPPC6B, GARRE1, DIABLO, EBF1, LMO4, SND1, TIMM29, RAPGEF3, ILF2, ZNF331, CCL8, TMEM209, COL22A1, ZNF738, CALCOCO2, IBA57, CD1C, PARN, PLVAP, PLAGL1, FAM53C, PPIC, RNF180, CAVIN2, YEATS4, NR5A2, GIPC2, LRRN3, ORC6, CFAP69, NUP205, UBA5, EEF1AKMT1, ACAT1, FAIM, AURKA, ARPC1A, RAD51AP1, LAMA1, CC2D2A, PDZRN3, CDC25A, GEM, RGS5, CDKN2AIP, TIMM17B, NSUN2, SEC61A2, NDRG2, CNKSR3, MEIS1, SNRPC, PHC1, GTF2IRD1, GLT8D2, UQCC2, FHL5, ASPM, C8orf48, YIPF6, PRR11, COLGALT2, FMO2, MYADM, ARLN, LRCH2, SPATS2, PRC1, PHLDA1, CADM1, FAM174B, FEN1, MRPL32, CDK1, TMEM266, PDIA6, DNAJB11, TDRD6, CCDC69, MARK1, RUNDC3B, TC2N, PABIR1, LSM3, ATP2A2, PID1, AP3M1, UCK2, GFPT1, HACD3, ZNF254, PRCP, GALT, RBP7, ALG8, FAM241B, TMEM33, PDZRN4, LMOD1, SLC16A14, CIAPIN1, MTM1, GLI2, NELL1, ANGPTL2, NCKAP5, PMP2, H4C8, SHROOM2, SAMD13, MEF2D, TCL1B, NPAS2, IL6ST, EPHB3, EGFL7, SETD4, ARHGEF4, MEA1, SKP2, MAD2L1, IRX3, MECOM, LYST, TMEM141, ATOH8, TRIM29, C12orf76, SLC39A6, POGK, CHRDL1, RBMS3, PPP1R10, ZNF3, CBR1, EMC7, EMX2, KHNYN, SOX4, EGR3, TMEM178A, BIRC5, EGR2, EPCIP, PNKD, CBX6, TMED3, NPNT, COL6A6, FOXM1, PRTFDC1, OSBPL1A, POP5, LONRF1, FUT1, DMAC2, KLHL3, FBLN2, SLC35B2, PTPRZ1, KLHL8, KIF5B, DNTTIP1, CPSF3, F8, N4BP1, DUSP2, ZFP2, CBFA2T3, RPGR, SAMD9, RACGAP1, ZHX3, USHBP1, AOX1, CSE1L, DSP, NLGN1, FADD, TIMM8A, FXYD6, PRKX, PAWR, ITGA6, SLC35F1, MCM6, LTA4H, PSMD14, CCT2, ATP6V0B, CYYR1, PTK2, BMPR1B, COMP, FRMD3, TEAD4, KDELR2, VMA12, CD34, SASH1, TMEM47, LILRB5, FGR, ABCC1, TMEM208, CD79B, PCDH18, PCLAF, TIMP3, EGFR, HDIP1, BEND5, TPX2, PRELID1, COA6, RRAS, ADPRM, FARSA, RHEB, TIPARP, KLF9, RBM12B, ADGRF5, WNT3, TMEM100, DTX4, GOLT1B, HMGB3, E2F7, MYCT1, PFDN6, PRKD1, NKD2, WDR5B, PKIG, PSME3, RAB33B, KLHDC8B, BMAL1, KRT222, AHCY, CADM2, MYL12B, ENPP3, CYTIP, H2BC5, ATP6V0A4, SLC1A7, SSPN, GORASP2, TMEM273, COPG1, GSTM2, CCNB2, PAK4, ANKRD12, CTDSP1, MRTFB, FAM13A, BOC, C5orf34, INPP5A, YIPF2, STOM, ATP6V0E1, SRPRA, EMCN, STRBP, SSBP2, NSD1, LRRC61, ENTPD3, LMCD1, SPAG16, RRM1, SRD5A1, ORC5, KNSTRN, CALU, VPS25, OPN3, JUN, PMP22, HJURP, MAOA, PNPLA7, FAM162B, CD300LG, TOP6BL, SLC2A12, LRRK2, TMPRSS3, ZFP36, CDC20, DIP2A, CEP41, NOS1AP, NMT2, SLC30A5, F10, VIP, MRPS23, EPHA3, IER2, UGGT1, ZWINT, BCL2, FCMR, USP14, RNF5, ZNF438, GNPDA2, TCF4, CNTNAP2, RNPEP, MELK, HECW2, STYXL1, LMO7, JAM2, ATG3, PTMS, SETDB2, SOX11, MID2, PON3, TFCP2, SH3RF2, CCM2L, RPN2, HSD11B1, CREB3L2, ARAP3, CENPC, MPDZ, ADPRS, SRPX, CYP27A1, SLC2A1, PDGFRL, ADM5, IL15, PPM1F
Column: pone.0040521.s005.xls-Sheet1_top1500_aggregated-GeneSymbol

Paper: PMC3414492
